Gene lists read by software from the paper's tables and supplementary files (Rummagene). Names were converted to human gene symbols, whatever the organism studied; row order is not kept.

Genes (47): JAG1, SOCS2, ABCD3, PTPRC, CASP3, F2, MYC, B4GALT1, VCAN, GSR, TFF1, FADS1, NXF1, PDHA2, ARHGEF2, PGK1, ACAA1, ALAS2, CYP1A1, GREB1, TGFBR1, AURKA, CDKN1A, ACTA1, FDPS, ANGPTL4, SCP2, STAT1, MAPK8, POLR2H, C2, MX1, ACTN1, PAX6, NDUFS3, IL4R, FABP4, TJP1, KLK3, ARCN1, SLC19A1, SHH, CXCL10, ATF4, COL3A1, CDH16, PCNA
Column: JCMM-28-e18520-s002.xlsx-Supplementary_Table_2-JUNB

Genes (48): PRDX2, NOTCH3, TMED10, ABCD3, CTNNB1, IL6ST, CA12, DDIT4, TSSK2, BRCA2, C1S, FAH, ACOT8, SLC6A8, ITGA2, IL12B, CLASP1, CCL2, KLK2, CYP51A1, NHERF1, SPTBN2, CASP9, BTG2, PPOX, MRTO4, POSTN, PTCH1, PSMD8, PDK1, UQCRB, TNNI2, ADIPOQ, PIK3R3, ACAA2, NEUROD1, HERPUD1, PROC, POLR2A, CISH, COL5A2, CCNA2, SMAD7, NFIB, ALDOA, RHCG, ISG15, CLDN7
Column: JCMM-28-e18520-s002.xlsx-Supplementary_Table_2-CXCL2

Genes (48): JAG2, ACTN3, TXNRD1, IDI1, TNP1, FSTL1, TGFBR3, GBE1, GRB2, CFB, TOP2A, POLR2G, CALR, COPB2, NOTCH2, TMEM97, IFIT1, NRCAM, C1S, MYL1, NHERF1, SLC27A2, OAS1, MAL, ACOX1, SPRY2, CCL5, MDM2, TGFB1, BAK1, PARN, FECH, DCXR, ENO1, ACADL, ACSL3, COL5A1, KIF11, TPD52L1, DFFA, PIM1, ISL1, PPARG, CCP110, STAT1, FGFR3, NDUFS2, PSMD7
Column: JCMM-28-e18520-s002.xlsx-Supplementary_Table_2-ATF3

Genes (49): LIPE, NKX2-2, HSD3B7, TNNC1, CCNG1, CCNB2, EXOSC4, IL2RA, CLDN19, CYP1A2, TPI1, TFPI, PRSS23, IL1R1, CENPE, ACADM, SET, NOS1, RAB14, POLR2E, NFKBIB, FPR1, HBEGF, PFKL, MYB, RRP9, HK2, MMP14, HMBS, NOTCH1, IFIT3, LRPAP1, ACSL1, FBN1, LYPD3, CDC5L, CASP7, FDFT1, C1R, NRP1, SMURF2, SDHA, ZPBP, SOD1, PIAS1, APH1A, MX1, KIF23, IL12A
Column: JCMM-28-e18520-s002.xlsx-Supplementary_Table_2-NFKBIA

Genes (49): SERPINE1, ANXA9, TNFRSF4, CCL20, DLL1, PKHD1, ACOT8, HES1, CSF2RB, PES1, MAP2K6, HSD17B4, GSTA3, POLR2J, CKS2, CAMKK2, SCG2, IFIT3, TNNC2, SMURF1, HSPA2, STC1, F10, IFI44, DPEP3, ECH1, PGK1, ALS2, COL1A1, DLG1, DHCR7, PFKP, DGAT1, FAS, PDE6B, PCSK1, GCLC, CD3E, CENPA, GYPB, SNRPA1, CA12, UQCRC1, MMP16, CFLAR, HSP90B1, RBP4, ALDOA, ATP7A
Column: JCMM-28-e18520-s002.xlsx-Supplementary_Table_2-TNFAIP3

Genes (47): NDUFA9, IGFBP4, ECI2, COPB1, MAPK9, BIRC5, AKR1D1, CCND1, HSD11B1, CAT, ABCC1, AXIN2, TJP1, BIRC3, SLC7A5, NKX6-1, SOCS1, FN1, ADAM2, POLR2H, IFI35, SIDT1, ENO2, MMP14, PLG, SQLE, ATP6V0A4, ALAD, ARF6, DCLRE1B, RAN, ERO1A, TFB2M, MYH3, PDZK1, AMOT, BMPR2, NKX3-1, XBP1, CYP2J2, CD3D, IL1A, TOB1, ACOX1, SOCS3, LPL, POLR2F
Column: JCMM-28-e18520-s002.xlsx-Supplementary_Table_2-PTGS2

Genes (48): ALDOB, CRYBG1, SKIL, CD28, SYBU, CXCL8, ABCD2, PGM1, ACSL1, HMGCS1, PMAIP1, GPX4, GADD45A, UNC5C, EHHADH, IRF7, NTF3, COL17A1, ACTL7B, VEGFA, MYO9B, CTSC, SLC2A2, ALAS1, CDC20, STAT3, CPT2, LAMP2, SRSF2, ANXA9, POLR2C, DNMT1, RHD, AKT1, COL6A3, MYL11, TNFRSF9, MAP2K5, EXOSC9, NDUFS4, PSEN2, SERPING1, EXOSC5, CYP27A1, C1R, ETV4, FZD1, TMPRSS2
Column: JCMM-28-e18520-s002.xlsx-Supplementary_Table_2-CXCL1

Genes (48): NPY1R, OSMR, ADGRG1, SEC11A, CD36, GSTK1, EGFR, RSAD2, CCL7, G3BP1, TNNT3, XBP1, PLK1, PSEN2, VEGFA, SKI, APPBP2, GYPA, NECTIN1, SHROOM2, DONSON, SCN10A, HSPA5, GLRX, PHLDA3, ACSL3, PEX1, ADH1C, IPO4, MAPK1, POLR2K, PF4, NSDHL, LYN, ALDH3A2, SERPINE1, GAPDHS, MPO, CELSR2, NDRG1, CTSL, FZD1, NDUFS1, CASP8, TUBA4A, IFIT2, MYH9, AGGF1
Column: JCMM-28-e18520-s002.xlsx-Supplementary_Table_2-IER3

Genes (49): SRPX, GPAM, SLC1A5, OAS2, NOTCH4, PLCG1, RRAGD, CCL22, CENPN, TAS2R4, TAP1, UGDH, COL1A2, ACVR1, PDZK1, NDUFA2, C4BPB, LSS, THBD, F5, STARD7, HEY1, FZD7, PRDX1, EED, IFI44L, SERPING1, ATF3, IL2RG, TJP3, CYP8B1, NDUFAF4, MXI1, TNNT2, TUBGCP3, TTK, HSD17B4, DUSP6, GTF2H3, PLCB4, SELENBP1, MIX23, TUBA3C, IGF2R, CLDN9, HCLS1, JUN, HK2, DCX
Column: JCMM-28-e18520-s002.xlsx-Supplementary_Table_2-CD83

Genes (49): ALDOC, NPM1, ASL, PRDX6, CPT2, CDH3, CASQ2, IFITM1, DTNB, MMP13, CDKN2B, MDGA1, COPE, GINS1, SCG5, TRIB3, GLI1, PRC1, LDHC, ADIPOR2, PKM, CCNE1, C2, COL4A1, POLR2D, NOC4L, MET, IFNGR1, DTX1, NRIP1, IL18, PMEPA1, EXOSC1, M6PR, BMPR1B, HK2, PNPLA8, FGFR1, PGR, MLYCD, TAP1, CKAP5, BCL2L11, SPCS1, NDUFS8, CXCL11, LEF1, BLVRB, MVD
Column: JCMM-28-e18520-s002.xlsx-Supplementary_Table_2-CCL20

Genes (49): COL4A2, THY1, CRTAM, AXIN1, TYK2, F7, PEX11A, FOXA2, GSK3B, GCLM, CYP4A11, PHLDA1, SDHB, LDLR, PPT1, NDC80, DDX25, ETV5, ACAA2, TFRC, ERCC3, BUB3, HTR1D, EIF2AK2, EXOSC5, IRS1, MYC, CCR7, NCOR2, TMEM8B, MAF, NQO1, RACGAP1, ACTC1, MLPH, TNFRSF21, MCL1, SFN, EPHX1, RET, IFI27, DLL1, GPI, CTNND1, GINS4, HK2, GYPE, F12, PHYH
Column: JCMM-28-e18520-s002.xlsx-Supplementary_Table_2-CXCL3

Genes (49): DDB2, CCND2, NKD1, FADS1, CDH1, ETFB, ZMAT3, KIF11, THY1, EDN1, DECR1, IRF9, IL2RB, SLIT1, EIF3D, MAP2K3, ITGB2, NNT, PRM2, HSPB8, PTPRM, CFI, GYPC, ALAS1, MYB, FZD5, MYOM1, RSAD2, SERPINE1, IL1B, SRM, RETSAT, TXN, PREX1, VCAN, SLC27A5, IL13RA1, CTSS, TM7SF2, IFNG, MAST3, DDIT3, MXI1, H2AZ1, LDHA, ASNS, GCK, AP3S1, GRPEL1
Column: JCMM-28-e18520-s002.xlsx-Supplementary_Table_2-MAFF

Genes (49): ACOX1, TPBG, MMP2, COL5A2, MX2, AKT2, GSTM4, ALDOC, EGR3, POLR1C, ECH1, LIG1, XPO1, NUSAP1, AKT3, CDK6, SOD2, MAML2, LIMA1, JUNB, TLR2, ARFGAP1, IGFBP3, ZBTB10, EPB42, OASL, SLC2A1, CDKN1A, CD40, TCP11, EXT1, ATP5PO, LGMN, WNT5B, PA2G4, BET1, MAFB, DDB2, CTLA4, SLC6A3, PCSK9, CD3G, CYP7B1, TMEM97, MYL4, ARHGEF3, SLC27A2, ICAM1, SPTAN1
Column: JCMM-28-e18520-s002.xlsx-Supplementary_Table_2-NFKB2

Genes (49): IFNGR2, CYP2C18, NUMA1, PLG, CXCL9, XPC, FEN1, EPHB4, RAC1, ATP5MC3, PIAS2, EGR3, GNL3, HEY2, PEX13, NOTCH1, MAD2L1, EBP, ACADM, ECI1, VCL, EIF2AK2, DIABLO, IRF1, CKS2, EI24, P4HA1, CUL1, PRDX4, C3, FBL, KRT19, NFIL3, HMGCR, IFRD1, SMAD1, SLC4A1, INS, ITGAV, WFS1, CLCN3, SLC25A10, PPBP, TGFBI, MYBPH, CD86, SIPA1L1, CYP27A1, CLDN8
Column: JCMM-28-e18520-s002.xlsx-Supplementary_Table_2-TNFAIP2

Genes (49): MCM2, SPARC, NR1D2, ARRB2, PCNA, PERP, NOLC1, SERPINA5, GUSB, OAS3, EIF4A1, F9, C1QA, PEX26, JAG1, SHROOM2, ELOVL5, ADM, HADH, LRIG1, AP2S1, RHCE, PDX1, PEX14, IFIT2, BAX, IL10, SMAD6, PLOD2, MYH7, KIF2C, SRPRB, CD83, SPTBN1, SCD, DCBLD2, PSENEN, TGM1, NDUFS7, PTS, SELENOS, IL6, RIPK1, SPCS3, ARL3, PAPOLB, G0S2, IL10RB, NRP2
Column: JCMM-28-e18520-s002.xlsx-Supplementary_Table_2-HBEGF

Genes (49): AKT1S1, UBE2N, CXCL10, CLTC, ABCC8, PFKFB1, IL1B, MAML1, IDH1, CYB5A, MKI67, WDR43, P4HA2, MCM4, PMVK, ATRN, INSIG1, CASP1, IKZF2, RHAG, KDM4B, AGXT, DDIT4, KIF2C, LUM, NECTIN3, CANX, CTSO, GHRL, DNAJB9, FABP1, ATP5F1A, BIK, PDLIM1, PCDHB1, GABRA3, POLR2I, JUNB, MYH8, SCP2, PPP1R15A, WNT5A, OAZ3, TNFSF10, TLE3, KCNJ8, TUBA4A, OLFM1, IL6
Column: JCMM-28-e18520-s002.xlsx-Supplementary_Table_2-KLF6

Genes (49): MCM5, IL1R2, PSAT1, CUL1, TSPYL2, LAMC1, RABEPK, ACTN2, APP, PEX7, LYN, MVK, PGR, NDUFV1, PGAM1, TGIF1, TXNRD2, AP2M1, IAPP, TAP1, ANXA2, IRF8, IL1A, ATF3, TLE1, IL10, THRB, IRF9, NGLY1, TLR2, KIF5B, FABP2, ACTR2, NECTIN2, TMPRSS6, AURKB, NAP1L1, SORBS1, NPY1R, ACOX2, HSD3B7, TAL1, KAT2A, ENO1, PHF7, CTSV, GZMA, SUPT4H1, BCL10
Column: JCMM-28-e18520-s002.xlsx-Supplementary_Table_2-BIRC3

Genes (49): POLD3, SCNN1A, MARCHF8, PFKP, CD4, NFYA, IL1R1, ADD3, COX5B, HADH, YPEL1, JAG1, FURIN, L1CAM, ACADS, CBX3, CORO1A, EPHX1, BIRC3, DGAT1, LAMTOR5, SP110, CROT, BID, TTK, SRP9, UBE2J1, GAS1, CXCL10, RHOBTB3, MMP9, RER1, GNAI1, LOX, TNNI1, MCM7, TNFRSF18, PYGB, IL3RA, LPL, ADAM9, CLDN14, TPX2, PRKAR2A, WNT2, NOP16, BAX, GNPAT, ODF1
Column: JCMM-28-e18520-s002.xlsx-Supplementary_Table_2-PLAUR

Genes (48): DHRS3, UCK1, UQCRH, LDHA, TPD52L1, FLOT2, CYP39A1, XBP1, FGF9, PLG, MELK, IFI44, DTX4, LAMC2, SC5D, G6PD, IFNAR1, LCK, PROZ, HIBCH, CALR, NEUROG3, FASTKD4, CD69, ATF3, YWHAB, DDX60, AK4, RYR2, KIF1B, CRYAB, CALM3, SMC4, ABCD2, SESN1, PTPRC, COL3A1, POLR3GL, APC, WNT6, ACRBP, SMAD3, CDKN1A, LCAT, CDKN1B, SPTB, ELK4, CCT3
Column: JCMM-28-e18520-s002.xlsx-Supplementary_Table_2-ZFP36

Genes (49): FOXO1, CCN2, ABCC4, PTCH1, THY1, UBE2L6, HRAS, POLR3C, NCK1, P4HA1, SGCG, AREG, MMS22L, HMGCL, ELOVL2, FDXR, PLAUR, SPP1, C1QC, GADD45A, YBX2, SLC35D1, FKBP1A, BUB1, CEP250, ARF1, GDNF, NDUFA1, SAP30, CASP3, ABCA3, TNFRSF1A, DDX18, ECM1, DCBLD2, ATXN1, NKX6-1, C1QBP, FAM162A, BST2, MSRA, KHSRP, MTHFD2, FADS2, SCP2, UROD, MMP1, SLC25A17, ICAM1
Column: JCMM-28-e18520-s002.xlsx-Supplementary_Table_2-ICAM1

Genes (49): ATP5F1C, XAF1, HBQ1, MAP3K7, CAP2, TAGLN, NCOR2, PEX2, CSNK2A2, NRP1, DNAJC3, ADAM19, HMGCR, PMM2, ELOVL5, IL17RB, USP18, MBP, DECR1, C2, CENPF, CFB, CCRL2, PPARD, INHBA, HSD17B11, VASP, NF1, MYD88, GTF2B, GSS, DDIT3, CYP7A1, PFKFB3, PDK1, HRC, NAA38, AKAP7, CAMK1D, PIDD1, TIMP1, FADS2, OCRL, NIP7, AKT3, RET, U2AF1, PAFAH1B1, RASGRP1
Column: JCMM-28-e18520-s002.xlsx-Supplementary_Table_2-JUN

Genes (49): DKK4, BMP1, HACL1, DCAF11, KAT2A, SAT1, COL7A1, EXOSC2, FAM162A, DPP4, WDR74, VEGFA, TFPI, ITGB1, SP110, CDC42EP2, PIKFYVE, NAA11, TPBG, HSD17B7, NRIP1, SLC2A3, ICA1, VLDLR, NASP, PSMB8, ATP8B1, SRXN1, ATP5F1B, HLA-A, BMPR1A, ACAA1, AQP9, CDKN1B, GCG, PRDM2, IDH1, ALDH1A3, AMBN, FMO3, UBE2L3, RASA1, CDKN2C, OLR1, RACGAP1, POLR1D, TMBIM6, TNNT1, ACVR1B
Column: JCMM-28-e18520-s002.xlsx-Supplementary_Table_2-EGR3

Genes (49): ERMAP, TOGARAM1, NQO1, HEYL, DPP4, TNF, CTNNB1, HIPK2, NCBP2, PIPOX, ZYX, TSPAN1, TALDO1, OASL, COX7B, FOS, KIF3B, HAO2, ETS2, CDKN2A, HDAC2, BYSL, CENPE, NUDT21, LOXL2, AZGP1, BNIP3L, EFNA5, NOP14, WARS1, PDGFA, LFNG, ANXA13, KLK1, IDH1, MON2, SDC1, CSF3R, ASS1, TFF1, EREG, SSBP1, ITGB2, TBK1, TULP2, ME1, VWF, IFIH1, DES
Column: JCMM-28-e18520-s002.xlsx-Supplementary_Table_2-IL1B

Genes (49): SDC2, NELFE, SKP1, AEN, SDHD, ATF6, C3AR1, TPI1, HSD17B11, ADAD1, SERPINA10, ABHD2, EGLN3, TST, SREBF2, MGLL, FGA, DKK1, BST2, AKR1C3, CCDC88A, TFF3, ACTR3, KIF23, EIF2AK1, SRSF1, ADAM8, MAPT, ITGB3, PEX6, SCD, PSMB8, SLC34A3, MYOZ1, NUP205, ACTN4, HSPD1, BATF3, KLKB1, OXSR1, PAX4, COL6A2, TAP1, GSN, RTN1, HLA-DQA1, PTK2, HIPK2, ARFGEF2
Column: JCMM-28-e18520-s002.xlsx-Supplementary_Table_2-BCL2A1

Genes (49): TMED2, PC, SYCP1, CPOX, RBX1, TCF7, PLK4, E2F1, CYCS, ITGAV, GNA15, CD59, SLCO2A1, LGALS3BP, FKBP4, CRMP1, BHLHE40, RYR1, SLC22A1, SOD1, CD1D, SAT1, ORC6, UBE2C, APP, PCYT2, PPM1D, CLDN4, GTF2F1, REG1A, MLYCD, E2F5, SCNN1A, CRAT, SMAD3, ALOX12B, GLRX2, ERO1A, KIF15, SYT13, TNFSF10, IFI44L, KLF10, P4HA1, HYOU1, F11, TCP1, MCCC1, SLPI
Column: JCMM-28-e18520-s002.xlsx-Supplementary_Table_2-PPP1R15A

Genes (49): GNPAT, SLC7A1, NDUFA6, GSTM3, ABAT, ADAR, ERCC5, ACSS2, THBD, PTGER2, CASP6, PGLYRP1, MCM6, MYD88, CR2, FOXO3, RAB27A, DDX4, CSRP3, TCF7L2, HMOX2, CXCL1, MPP1, ACTR2, CALCB, BMP2, CMKLR1, SCGN, PCNA, WNT1, PRKG2, NOP2, KDM3A, MCM2, PCBD1, RRP9, BIRC5, CADM3, CD80, THBS2, PEX11B, B4GALT7, IFITM3, SLC27A2, PGM1, NAPG, MYH9, GSTO1, DBI
Column: JCMM-28-e18520-s002.xlsx-Supplementary_Table_2-ZC3H12A

Genes (49): NDUFAB1, FBP2, COL16A1, SQSTM1, IDH1, DHCR24, MCM3, PTGER4, SEMA3B, NUMB, FLNB, MMP15, ITPR2, ARG1, ADAM12, LIG1, A2M, PLK4, FURIN, HSD3B1, HSPB1, ITGA3, TMX1, MMP11, BTG1, PPAN, GLRX5, ARRB1, DENND5A, LONP2, NOP56, CCND3, VAV2, REEP5, ENG, DDX60, GCNT1, FES, ISG20, ATF3, HNF1A, FGGY, MLF1, CCNG2, VEGFA, RETSAT, EIF3B, HLA-DRA, CNTROB
Column: JCMM-28-e18520-s002.xlsx-Supplementary_Table_2-SOD2

Genes (49): NOP56, SLC2A4, PFKP, PSMD14, ADH4, IGFBP3, TEKT2, BCL2L13, S100A10, GPER1, SORD, NF1, NF2, CELSR1, IDH1, CSF2RA, NNMT, ABCA2, STXBP1, ADAM17, TXNIP, LIF, ERCC1, TSPAN5, FASLG, LAP3, PTTG1, CDO1, POLE, MMP10, MMP11, ITIH5, SLC2A1, THY1, S100A4, COX8A, SQSTM1, LDHA, LFNG, LGALS3BP, XBP1, RUNX1, PAM, APC, GBP2, SPRR3, ATP2A1, CXXC1, SLC25A4
Column: JCMM-28-e18520-s002.xlsx-Supplementary_Table_2-NR4A2

Genes (49): HAO1, TMEM158, PPM1A, ACO2, PRKCA, IRF1, CKM, SPOCK2, IL2RB, TPM1, CNTFR, TSC1, IL15, ETHE1, TLR1, RCL1, GYS1, CDK1, CHGA, ATP6V1B1, CELSR2, SPR, SNRPA, RND3, FIS1, NDUFB4, IL15RA, SCAMP1, DVL2, LLGL2, SLC19A2, PRIM2, CHPF, RPS6KA1, GBP4, SPATA6, OSBP2, STK39, EGR3, SUCLG1, FMO1, IGFBP1, GBE1, F8, PHTF2, MSX1, SLC25A10, ERCC4, B4GALT1
Column: JCMM-28-e18520-s002.xlsx-Supplementary_Table_2-IL1A

Genes (49): PLPP3, DTX2, PLSCR1, ANK1, RTN4RL1, TPD52, IRF8, NPM1, ACHE, SVIL, PEX16, GPX3, ECH1, GADD45B, IRF9, HLA-G, ATP5MC1, RAB31, GAPDH, VNN1, EDN1, POLD4, VDR, AGR2, CDC27, CNOT4, IER3, ME1, LGMN, PGK2, RAD51AP1, PPARD, PTPN11, PEX6, SERPINH1, F10, TNFAIP3, SH3GL2, NEXN, XIAP, VTN, ALDH9A1, CD44, CDKN2B, PWP1, NAMPT, KIF4A, CDH2, B3GAT3
Column: JCMM-28-e18520-s002.xlsx-Supplementary_Table_2-RELB

Genes (48): ABCB4, UPK3B, MMP2, DCP2, NELFB, CDH1, ESPL1, OPRK1, CNTRL, ABCD1, HSPA2, SCAF4, TP53, NCSTN, MYOM2, RAB2A, APEX1, SHOX2, PSMB9, KRT19, PML, ST3GAL6, PCSK2, IDI1, NUPR1, NRP1, AIMP2, NCOA6, CHST12, PDGFC, CTSB, NFE2, HLA-DMB, MYBL1, NR3C1, EHHADH, HPN, POR, FAS, MAPKAP1, BHLHE40, TIMP1, PHYH, CBS, PRDM1, RFC2, CYC1, CDH6
Column: JCMM-28-e18520-s002.xlsx-Supplementary_Table_2-TRAF1

Genes (49): PIM3, SULF2, ALDH9A1, CTSB, B2M, ANGPTL4, ID1, CDKN2D, HDAC5, YTHDC1, NCOA3, APOH, MREG, PDIA6, RPA2, CCN5, OLFM1, GALNT3, ITGB8, PSMG1, AHSP, HERC6, MAD2L1, HS2ST1, HAX1, INSM1, RFC2, COG2, NOTCH1, MYL6B, IL18, NDUFB6, SERPINA1, FBXW11, ADAM15, CDK5R1, RRP12, ACSL1, GUSB, ACRV1, IL7, PML, NDRG2, GAMT, TXNL4A, COL11A1, SOD1, PLCB1, TUBGCP5
Column: JCMM-28-e18520-s002.xlsx-Supplementary_Table_2-BTG2

Genes (48): PPARG, MGST1, RRAD, ABCB1, ETS1, ELL, PRODH, HADHB, BLVRB, CD79B, MAP7, PRG2, MLYCD, MPI, LEFTY2, VLDLR, ADAM10, SAMD9, JUN, PSPH, SPTA1, ATP5F1E, YWHAG, PPRC1, RPA3, KIF4A, EEIG1, IL4, SST, HNRNPR, BAK1, TPM2, IGFBP6, ATP6V0D1, VAMP3, PTAFR, CTSO, CCND2, PTK2, NEK2, MBL2, IGFBP2, FASN, UPB1, CLPB, RAF1, IFIH1, THBS1
Column: JCMM-28-e18520-s002.xlsx-Supplementary_Table_2-DUSP1

Genes (48): LGALS3, NAMPT, SERPINE1, ECH1, FAP, PSMB2, ERGIC3, RYR1, MAPRE1, CMPK2, PRF1, KIF22, GNPDA1, TCOF1, ABCG8, CDKN1C, FLNB, OPHN1, ADM, PREB, MMP9, MSMB, UBE2L6, SUV39H1, AHR, CRISP2, DCXR, ELP4, DNAJB9, LYN, NDUFAB1, ADGRL2, FRAT1, CD40LG, JAG2, EBI3, COX5A, MYL2, ABCC1, HADH, TNF, F13B, TAF10, ECHS1, BRCA1, CAMK4, MAP2K3, ISOC1
Column: JCMM-28-e18520-s002.xlsx-Supplementary_Table_2-MAP3K8

Genes (48): RRM2B, CBLB, DLG1, FKBP5, PTGES, TNFRSF1B, HPRT1, ATF5, LDB1, IFITM3, FGD6, GPD2, BNIP3L, NINJ1, DOP1A, GATA3, WNT7A, CLTB, DAP, UQCRC2, PDCD4, AKR1A1, CD247, CDKN1A, HMMR, LOX, TMPO, INHBE, MCM5, TIMP1, AQP9, FTL, ZC2HC1C, RPTOR, CSNK1E, BGN, LAMB3, LUM, TRIM33, CKMT2, SRPRB, STC2, IFI27, YWHAH, SEC31A, ACADS, PLAUR, GPR19
Column: JCMM-28-e18520-s002.xlsx-Supplementary_Table_2-ETS2

Genes (48): MCM6, PPFIA4, RBPJ, SERPINH1, IL2, CCND1, GOSR2, NDRG1, HK2, BIN1, CFL1, KPNA2, PAK3, PDP1, CA2, CXCL6, RAB31, EPHX2, ADAR, AFAP1L2, HERC3, BRCA2, CALCR, COX6A1, CRLF2, NFKB1, SUPT5H, UBE2T, FOS, RTP4, CLDN11, PDK4, ATOX1, ADIG, IGFBP3, CTSV, DPYSL2, SLC29A3, SLC22A4, BCL2L11, ANXA5, VAMP4, ATP2B4, AKAP4, RETREG1, BHLHE40, GCK, ISOC1
Column: JCMM-28-e18520-s002.xlsx-Supplementary_Table_2-F3

Genes (46): PPFIA4, CDK4, LHX2, G6PC2, CLIC2, HLA-DMA, ECHS1, TJP1, AHCY, FZD8, NR1H4, CBX3, WDR90, HSPA9, FSTL1, BTG3, INHBA, TNFRSF1B, LY6E, BCL2L1, TP53INP1, EDN2, MMP8, ABCD1, CDH4, STK25, RPA3, MYH1, IGFBP4, PGM3, CDKN3, NIPBL, SERP1, HSD17B10, NME1, IL2RG, CCNA1, SIAH2, VPS4B, STAT2, C4BPB, SPP1, B3GAT1, ATP5F1D, S100A10, PLK1
Column: JCMM-28-e18520-s002.xlsx-Supplementary_Table_2-SDC4

Genes (46): CHKA, PKLR, GABARAPL1, IRS1, PLK1, SNRPD1, TRAK2, ENO3, FBXW7, CDC25A, SNAPC5, TRAF2, STAT1, ETV1, ALDH1A1, POSTN, COX6C, STAT2, ZNF185, NFKBIA, F2R, PLEK, COMT, HOMER2, CCT6B, NAPA, SLC20A1, CDK1, QDPR, HMGCL, CD160, PEX19, NFYB, A2M, HSPA5, CHPF2, GPRC5C, DNAJC12, CD14, MAFF, TP53, EGLN2, SAMD9L, PEX14, RASA1, OSM
Column: JCMM-28-e18520-s002.xlsx-Supplementary_Table_2-EGR1

Genes (46): SLC19A2, IRF4, CXCL9, H2AX, SORBS3, DDIT4, C5, NPC1, SATB1, ADIPOR2, G6PD, PTPN1, THY1, MSX1, GCLC, CDK9, LIF, TIAM1, LY6E, MYC, GP9, PHB1, ATP5PF, SSRP1, GSTM2, NEK2, SKP2, ACADVL, MMP10, EGLN3, TNFSF10, GNGT1, CS, ACSL5, ELL2, CLEC4A, ERCC2, FLII, NHP2, EEF1B2, PACRG, GNAS, AOX1, PLK3, LMO2, MCM3
Column: JCMM-28-e18520-s002.xlsx-Supplementary_Table_2-IL6

Genes (46): SBNO2, HSPD1, RFC3, SLC1A4, XPC, CCND2, SPP1, DCTN1, MCM4, PLAUR, ACAT2, SRP14, HSD17B11, MDH2, TIAM1, HEY2, H2AX, RASA2, ZC2HC1C, CLDN8, ID3, SLC2A3, LGMN, STX7, TOP2A, SRGN, CDC25B, KEL, CFB, WASF1, FXYD1, MASP2, PTPN2, IL10RA, GSG1, UBE2N, IFITM2, ALDH9A1, NDUFB3, TSPAN13, HSD17B4, ECH1, UAP1, TNFSF15, BNIP3L, SLC22A12
Column: JCMM-28-e18520-s002.xlsx-Supplementary_Table_2-TNF

Genes (45): JUNB, HEY1, FHL2, ADCY2, SEC22B, BMPR2, CASP4, INHBA, SLC7A5, NR4A1, CXCL12, PLK4, TSPAN7, RPA2, SLC25A1, AK1, IL1B, C3, PNP, IDH3B, AVPR1A, IFNGR2, CAD, CDK4, FZD2, SPMAP2, TNC, IGFBP3, AMACR, SEC24D, NTNG1, EVL, CA4, DHCR24, DDAH2, MCM6, HELZ2, CHST6, EDAR, TPM3, PLA2G4A, RANBP10, TOP2A, NOG, FGG
Column: JCMM-28-e18520-s002.xlsx-Supplementary_Table_2-KDM6B

Genes (45): XBP1, CYP46A1, SCUBE1, PTPA, RAB31, CDKN1B, ADGRE1, CDC6, CXCL11, TLR3, C8A, VPS45, ARID4B, BMPR1A, KCNMB1, CSF1, BCL2, ELOVL5, TRIM21, TRIM10, SSR1, TRIAP1, HDAC11, PLSCR1, TRIO, MAP3K8, NFIL3, ACADL, BIRC5, OGDH, HSPA4L, PGLS, F2, ADH1C, DUSP2, ITGBL1, DMD, TFPI2, ELOA, LMAN1, CLDN15, GLS, RPL18, TNFRSF12A, HGFAC
Column: JCMM-28-e18520-s002.xlsx-Supplementary_Table_2-NFKB1

Genes (44): MYBBP1A, ARHGEF11, CX3CL1, IL12B, IGFBP3, CST8, SLA, CCNB2, NID2, PMAIP1, ZAP70, PMEPA1, IFNGR2, TSPO2, IL18R1, CREBBP, TRIM21, CLU, PGAM2, TOB1, PLAU, ADH7, EDEM1, EMP1, CDC34, F11, THBS3, PGK1, PKP3, BAK1, LPAR1, TENT5C, PEX13, STX16, LSP1, RHOB, USP18, NDUFB8, VAV3, FOS, NUDT19, TAF12, CCNF, CASP4
Column: JCMM-28-e18520-s002.xlsx-Supplementary_Table_2-LIF

Genes (44): MCM5, ADAM9, STX4, CHRNB1, DDX39A, PARP14, YKT6, DDX18, SURF1, NDUFA6, CCND2, EDC4, UTP20, MMP14, UROS, FGF6, CDADC1, RRM2, IDH1, TNF, STAG3, PRDX5, KATNB1, CHST1, AREG, RHOB, ITGB5, DCC, CYP26B1, CD74, PTGS2, RBPJ, CSF1, CYP26A1, CROCC, MYC, NELFCD, NECTIN4, ID2, GRPEL1, ERRFI1, PRKCA, INPP4B, PTS
Column: JCMM-28-e18520-s002.xlsx-Supplementary_Table_2-PTX3

Genes (43): CTSC, KRT4, JAM3, MGMT, PRC1, ECSIT, GPX3, CXCL6, HMGB2, RPS2, RRP12, SNX2, TAF13, FKBP5, TRIB3, LMNB1, OVOL2, HSPA1L, PEX11A, CRAT, PRMT3, HSPE1, HK1, EPSTI1, S100A1, CTPS1, PPP1CA, STK25, KIF5C, EIF2AK3, HHEX, PF4, MAOA, TRIM26, CD40, COX6B1, GSN, GPC1, MMP3, XK, MCCC2, SPEG, APAF1
Column: JCMM-28-e18520-s002.xlsx-Supplementary_Table_2-FOSL1

Genes (43): SERPINA6, IDE, SELENOP, TRIB2, CITED2, HAO2, ETFBKMT, SIAH2, GFUS, C1S, SLC25A23, CAPN2, GBE1, PDAP1, TSKU, SPTBN1, GSTM3, BUB1B, MTHFD2, PRKCE, CXCL16, CDH11, LDHA, ANLN, PARP12, PDGFRB, CXCL13, TRAF2, NDUFB5, USP15, VIM, SNCA, PDGFA, FARSA, ACLY, E2F3, HSD17B6, TAF6, ARFGEF1, RALB, GLRX, TNFRSF9, FHL1
Column: JCMM-28-e18520-s002.xlsx-Supplementary_Table_2-NR4A1

Genes (41): SLC23A2, ADCY9, B2M, MAP3K6, TSPO, NMI, SDCCAG8, RIGI, CAVIN2, PLAT, ARF1, ALG1, SRPRA, RUVBL2, INSL5, CDK5RAP2, ABCB1, ITGB4, LTBR, HSD17B7, CAPG, EPHX2, WWTR1, GNMT, CR1, NDRG1, LYN, CLTA, ISG20, TAF9, LOXL1, RXRA, ACTN3, NDUFS2, MARK3, DNAJB8, RFC3, TNFRSF12A, KIF15, COXFA4, SLC7A11
Column: JCMM-28-e18520-s002.xlsx-Supplementary_Table_2-JAG1

Genes (43): NDUFB1, FBLN5, RASA1, RASGRP1, MKNK1, CHEK1, CLN5, EZH2, FN1, GP1BA, ACTG1, ST3GAL4, PRDX5, GALK1, BCAR3, SMC3, PEX5, PCP4, KRT19, TCAP, ACVR2A, LTBP1, IL13RA2, TMPRSS3, BLVRB, RALGDS, SSR1, DUSP6, GTF2A2, BSG, UBAC1, BCL3, GFPT1, RNF31, PRNP, LAS1L, SCARB1, MCEE, NOLC1, IL15, FAS, CCND2, RNPS1
Column: JCMM-28-e18520-s002.xlsx-Supplementary_Table_2-CCL4

Genes (42): COL12A1, HLA-C, NLRC5, CTSH, CFHR2, AKT2, PENK, SERPINB5, SERPINA3, UBE2S, CAMK4, TUBGCP2, JAG1, ACAT2, WSB1, COX4I1, IPCEF1, PXMP2, VPS37D, MUC1, LDLR, PUS1, XIAP, CDK1, MYLK, EIF2S1, CHEK1, IL17RA, GLA, ERN1, PEMT, M6PR, SELENOW, HACL1, THBS1, ITGAV, BCL10, SERPINB2, LTB, PRPS1, CA1, KMT2D
Column: JCMM-28-e18520-s002.xlsx-Supplementary_Table_2-GCH1

Genes (42): CA2, COX7C, ABCG4, RANBP1, MAOA, NME1, AUH, PYGM, ESPL1, HSPE1, GPD2, ELN, PTEN, SMC4, IRF4, FNTA, NSD2, LGMN, CXCL10, TMEM8B, TIMP1, KAZN, OLR1, BBOX1, BDKRB1, CHCHD10, NR1I2, RBPMS, SQSTM1, IFNGR1, WFS1, DGKA, LPIN1, ALDH1A2, B4GALT1, SGMS1, NMI, GOT1, IRF1, MYL3, FKBP14, CASP1
Column: JCMM-28-e18520-s002.xlsx-Supplementary_Table_2-CCL2

Genes (42): RXRB, MYH7, CCR5, KYNU, RNMT, FADS2, STC1, CTNNB1, AK2, ARHGDIA, MAP1S, HMGB3, USO1, PYGM, SLC27A2, ZC3H14, CFH, HRH1, CDH11, IL9R, UQCRFS1, NR0B2, HDAC1, MDH1, FBXO6, TRIM14, MAPT, CST7, CYFIP2, HPGD, MKI67, MAK, ZBTB17, IDO1, BSG, MCM5, SPARC, LAMA3, SLC29A2, TSPO, CACNA1A, PDK1
Column: JCMM-28-e18520-s002.xlsx-Supplementary_Table_2-RCAN1

Genes (42): PSMC2, DBF4, CDC20, ALDH1A3, BRDT, ERCC2, CD40LG, LDB3, IARS1, IRF1, ARHGAP27, DHPS, SPDEF, GPX8, RGS4, CNBP, KLF4, COIL, ALDH9A1, FH, TFRC, TSG101, WIPI1, UBE2D3, RGN, STAM2, COMP, TDRD7, FOXO3, SLC35A3, DCTPP1, F3, WLS, FKBP4, PSMB10, GRK2, SDHC, APOE, FN1, ZNF292, PDLIM3, RSU1
Column: JCMM-28-e18520-s002.xlsx-Supplementary_Table_2-DUSP2

Genes (42): HLA-DOA, DOCK4, UBE2E1, SERPINE1, UQCR10, GALK1, DNM1L, YIF1A, FGF17, CD36, CXCL11, GSR, PPIF, CXCL12, PTGFR, BST2, DHX58, TLR7, C8B, POLE4, SPOCK1, COL5A2, HMGCS2, RBBP8, IP6K2, PLK1, AMMECR1, LTBP2, ICAM1, SUPV3L1, MSH2, APOA1, BTG1, KLF1, TACC3, HSPB1, TNFRSF12A, PNRC1, COX6A2, PRDX1, PHKG2, ATP6V1F
Column: JCMM-28-e18520-s002.xlsx-Supplementary_Table_2-EHD1

Genes (41): DDIT3, ANTXR2, IKZF4, KCNN1, ADA, PARP9, DHRS3, EGFR, CA2, ALAD, OPTN, GJB3, STAT2, SLC6A12, PTPN21, VPS37B, MCM2, CDC27, RHOA, ADD1, SORD, CLDN18, SATB1, PLIN2, FABP3, SERP1, TMPRSS3, PTGIR, CCL2, LAMP2, BMP1, GLMN, ITGB7, CDKN1C, COX7A2, TANK, MYC, LMAN1, KRT8, SAC3D1, KIF2C
Column: JCMM-28-e18520-s002.xlsx-Supplementary_Table_2-IER2

Genes (40): IRAK4, C9, DKC1, SELENOP, AP3S1, DIO1, SUCLG1, GUCY1A1, TIMP2, PNPT1, IL6, PRLR, TRIB3, IMP4, INCENP, HLA-F, NT5C3A, SAMHD1, KAT2B, TNFSF9, MYL7, CSRP2, IL32, RARA, GBP4, CD55, PSMB9, PRKAR2B, GTF2F1, ANGPTL4, LIFR, RPL39L, CDKN2C, MAL2, GSTK1, GCH1, GPD1, DLGAP5, YIPF6, HMOX1
Column: JCMM-28-e18520-s002.xlsx-Supplementary_Table_2-REL

Paper: PMC11221067 (part 1 of 3)
